Paper: PMC7238608
Source: Rummagene, which extracts columns of genes from supplementary tables. Genes are given as human symbols even where the study used another organism, and not in the table's order.

Column: 13045_2020_Article_895.nxml--Upstream
Caption: herein present a summary of the recent findings of METTL3 in gastrointestinal cancer (Table **1**)  Role of METTL3 in gastrointestinal cancerH3K27acYTHDF2ELAVL1IGF2BP1No studyIGF2BP2miR24-2YTHDF1
Genes (5): ELAVL1, IGF2BP1, IGF2BP2, YTHDF1, YTHDF2
